Paper: PMC12613573
Source: Rummagene, which extracts columns of genes from supplementary tables. Genes are given as human symbols even where the study used another organism, and not in the table's order.

Column: 12885_2025_14882_MOESM7_ESM.xlsx-figure4_table-Unnamed_0
Genes (23): CHST1 SOD3 CALY CD24 NKD2 CPE CDH15 CAMK2N1 JAG2 TRIM63 DMKN RSPO3 DUSP26 LMTK1 SYT13 TIMP3 CTSH CCDC30 RETREG1 VSTM2L LINGO1 CDKN1C GPNMB

Column: 12885_2025_14882_MOESM9_ESM.xlsx-Sheet1-Results_of_57_genes_in_Fig_2e
Genes (52): TESC CTSH ARMH4 SELENOP RETREG1 EMID1 PRDM13 WDR86 FAM43B RRAGD TAC3 NKD2 CNNM1 RPRML SYT13 WNT11 PERP TRIM63 CD24 BATF3 GPNMB CHST8 NUPR1 JAG2 SMPD3 TBX15 DLX3 LINGO1 CAMK2N1 CDH15 MYCL VSTM2L DUSP26 SOD3 ALX4 LMTK1 CD70 DMKN CHST1 DLX5 CDKN1C MID2 ANO2 RSPO3 IGF2 CMTM8 CALY CPE CCDC30 C16orf89 TIMP3 TSPAN11

Column: 12885_2025_14882_MOESM11_ESM.xlsx-RE_IMR_combi_up_FC2_p0_05-GeneSymbol
Genes (819): QRICH2 DNM3 FXYD1 PM20D1 NAT16 F2 EPHA6 PGPEP1L GABRG3 CYP2C9 NXF3 IRGM IGSF9B PLAC8 CD163 ATP8A2 AHDC1 HOXB2 NPM2 TMPRSS9 FOXR1 KCNMA1 ADIRF PRSS57 WWC2 GRIK2 VSIG8 ADGRG6 ZNF276 EPHA8 BCO2 DNAH12 S100Z SNAP91 KCNAB1 BNIP3L LAPTM5 H1-7 ENTPD2 MAGEB3 KRTAP21-2 NATD1 GBP2 KRTAP19-8 CCDC160 FOXD3 SLC6A7 DLG3 PLXNC1 SPAAR ASTN1 COL1A2 FOXS1 ST6GALNAC5 MYOM1 CEP170B KCNH6 INPP5J ACVR1C LFNG DUSP15 TRIM29 SAMD4A TDRD10 SLCO4C1 TMEM65 PTPN5 SLC10A7 EDNRA KRTAP21-1 RGPD1 TBC1D10C WNT6 TFF3 SCN3B FAM110C SPRY2 SEMA7A VAV3 DNAH8 LEFTY2 SMIM22 AKNAD1 ASB10 VGLL3 TCN2 SPATS2L SLC22A15 SCN1A AASS FOXE3 CA8 CNTNAP3 CXorf51A CTSZ DISC1 CYP27A1 RAPGEF5 CACNA1F TXK XIRP2 CRYM SNORC TGFBR2 RASGRF1 GCNT1 DMBT1 TSPYL5 OR51B5 ANPEP FSTL5 SPNS3 GRIA1 RAMP1 FRG2C VWA5B2 ILDR2 PRAM1 CAMK1G FGR GAN ARID5B MT2A OTOP2 MAN1C1 ALOX12 NLRC3 B3GNT4 RTN4RL1 AKR1C3 TNFSF9 ARHGAP26 TRMT9B SUSD2 CD79B CASP10 TSPY10 TRIM49 DHRS4 VAX1 ZDHHC21 LZTS1 PKP3 RAB17 HOXB5 XG GDNF HTR3C OLFML2A GDPD5 ZEB2 COL6A3 DLG2 PITPNM3 CCDC39 FLRT1 PLXDC1 FRMPD2 DNAJC22 LGI1 ST6GALNAC2 CCDC42 TAB3 HDC SMIM1 BTNL9 FAM25A ZSCAN5A CD8B MYOF S100A10 SLC5A7 MYLK4 HTR3A CD164 CMTM5 KCNA2 GALNT9 CCDC69 ROM1 FAT4 RFX2 AARD FAM13B FAM124A CCSER1 CXCL11 CCDC30 C20orf202 CCDC33 TNFRSF25 IRX1 RASAL2 ICAM1 KLHL41 PIK3IP1 ABCG1 ADAMTSL3 PKD2L1 DECR2 RASGRF2 ALOX15B NKX6-2 TMC8 STH GGT1 IQCE MUC20 SORBS1 DIO3 C2orf80 NR5A1 TRPA1 PARM1 CYB5R2 DNAJB2 GOLGA6C ALS2CL SLC15A1 ITGB7 TMEM71 PLEKHG5 GJB1 GOLGA8M PARVG CDYL2 KLF8 TMTC1 CD72 PLEKHA5 RUNX1 AKAIN1 ST18 CKMT2 SH2D1B SDC3 LBH KCNH1 ROBO2 CBY2 EFCC1 NAV2 ZNF703 BCAS1 ANKRD65 BAIAP3 SYT12 GDF15 CLU TTN SDR42E1 LSMEM2 NLRC4 TMEM229B TMEM247 ONECUT1 NPNT VAMP8 C19orf84 RAPGEF3 KLK4 ARFGEF3 EFCAB6 HBE1 STING1 LHFPL6 CLDN4 DCDC2 EFNA3 GUCY1A2 IZUMO2 CFAP43 GPR6 AFAP1L2 TMEM176A PNCK RTP3 STMN2 SELENOP PAK6 CEP350 GRAMD1C CFAP58 CHRDL2 COL28A1 HOXA6 SULF1 PSD2 CXCL2 ANKRD31 CERS4 SLC35D3 MAGEB16 AFM CLDN7 CCDC192 ZNF496 MBNL3 ERBB2 NGEF CHRNA7 DHRS3 ID4 ARL13A SPMIP8 DNER RNF144B MMD2 SERINC3 TMEM59L XAGE5 RGPD5 SH3BP5 MICB VGF PRMT8 AGBL2 HCAR1 RBM47 AIM2 GNGT2 MSH4 KDELR3 CSH1 SH3PXD2A MAGEB17 DUSP8 NXPH3 SYTL4 PNOC DNAAF3 DYNLT5 SPOCK3 PAMR1 BAIAP2L2 SORBS2 MSX2 HNF1A TGM2 TMEM132B IHH ADAMTS3 ELL3 EPHA10 SLC39A12 TCP10L TM6SF1 ZNF501 MBD3L2 CETN1 PLA2G10 MT1HL1 NPPB KLHL36 RAB37 SDK2 SCGB1D2 FOS TMEM233 PCLO PXDNL ARC CFAP69 TNXB IRX2 CERCAM POU6F2 CELA3B SLC67A2 SBSN GCC2 TMC7 LAMC2 CSMD1 ARSF SIDT1 RAI1 ASMT SLC7A10 EDN1 KRTAP5-7 RIPOR2 FAM90A7 CHL1 KHDC1 HAP1 RHPN1 TDRD6 RAI2 SHB CFD RERG SP110 CAVIN3 CCDC186 ZNF676 ZNF577 ZFR2 TSPAN10 SCGN KCNF1 PACSIN1 MYO1D P2RY6 CST6 KLHL1 JAML FAM222A KRTAP7-1 FZD10 GLT1D1 ABCD1 C16orf54 PTGER2 CAPN3 ATP4B MYO5B MAP3K19 ZBTB20 SCARA5 CALML5 SLC60A1 HSPB3 ADCY5 KCNC4 CXCL16 BIRC3 ACR NECTIN2 DENND2D TVP23A KCNA4 GPX3 MAPT CLDN1 MXD4 SAMD9L MUC6 MGAT4A LAT2 NRIP3 SLC27A6 DNAH5 ZNF641 MT1X GRIA3 TMEM8B GREM1 MSI2 CARD14 ARHGEF5 ZC3H12D LEPR NCOA2 CRYGN NOL4L SMIM24 RGS5 BAGE4 KITLG MAGEE2 SERPINA5 CLCN2 ADAMTS10 MYO5A FAM124B EMX2 MYO15B LPXN H2AC19 SFTPD DEPP1 PRPH PITX2 POU3F3 TMEM38A STAB1 CFAP46 MMP1 PRKCB PCDH10 KYNU TMEM125 CCDC13 IRX4 ABCG4 ESX1 TMEM106A NYAP2 ITIH4 ARHGEF37 PDZRN3 NCAM2 PHLDA2 BCL9L FMN1 CFAP144 FBN3 SLC16A3 PTPN3 LHFPL5 GPR35 PLEK2 IGFN1 MYO1E UBXN10 HAPLN2 NGB LTBR MPV17L DOCK9 RAB43 RGS22 ATP1B2 IL2RB ADH1C MGP CCNB3 TUBAL3 PTPRCAP VIL1 C10orf105 DLL1 FAM90A1 MAST4 SYNPO MEGF6 CLSTN2 C1orf167 ERICH2 SYCE3 LRRTM2 C1QTNF1 MMRN2 CLCF1 C2orf92 C1QL2 BEND2 SGK1 LTF CD52 ATF6B KSR2 COL16A1 ANKRD29 PGLYRP1 CPED1 PPFIBP2 PRSS8 PFKFB2 GRIA2 ORM2 PRAMEF4 TNIK PHACTR2 CLCNKA ISLR2 PRAME PPP1R27 CCDC148 POU2AF3 PYDC2 PDGFRL CALCR PIK3R1 LGI4 GABARAPL1 REDIC1 ACTA1 GPC5 FNDC1 APH1B GUCA2B IL13RA2 C3 SYPL2 SRGAP1 NLRP1 XYLT1 FOXF2 TSKS ANKRD18A CNTFR COL6A2 CGAS ZSCAN10 ADAP2 BMP5 CYBB MYH7B UBQLNL HEY1 NRP2 WNK4 RANBP3L NPHS1 LGALS4 C1QTNF5 EPPK1 NFE2 ENDOV FAAH2 KLRC1 LARGE2 PLA2G4C SLC4A5 UBQLN1 TNRC18 NCOR1 SLC28A2 TMEM45B CXCL9 MAB21L4 SMTNL2 NME9 SMAD1 TCHH C1orf226 MADCAM1 KLK6 DLGAP1 HCN4 VAMP5 GOLGA6A FAM241A RASGEF1C SCART1 FANK1 GPR4 CCDC88B CSMD2 DRC11 TRH CACNA1A HGF UTRN TAF15 ZNF862 SUSD3 ZNRF2 MMP9 ESYT3 NPPC FBLIM1 ADAM8 SORCS3 TIMP3 C15orf62 RAX PLAC9 DMD EPHB4 SPON1 PTGER3 KCNT1 DNAJB8 ACOXL MX1 FOXD2 APP GPR143 SLC8A3 UGT1A6 ALDH1A1 NR4A3 ZNF90 RASAL3 CYTL1 APOE SLC9A7 SHISAL2B SUCLG2 DENND3 TMEM92 PRR5-ARHGAP8 AJAP1 KHDC3L JUP ABLIM2 CLEC4M CCDC149 TFDP3 AQP12A EPHA7 CCDC80 ASIC2 C1QTNF9 BRS3 COL20A1 MBP SLC45A2 CHADL PPM1H CACNB2 PECAM1 GH1 PLIN5 PLXNB3 KANK1 DEFB124 DNAH17 HYDIN ANKRD24 TUBB4A ELFN1 PRAMEF15 ULBP2 MGAT5 CNTNAP3B MYL10 LST1 FBRSL1 KIAA1671 CYP2C18 ADRA1B FBXO2 CPA5 LY6H CEBPA KIAA1549L KRTAP5-4 CHST8 ZPLD1 TNFRSF11A SEMA3B CALCA TSPYL2 BEND7 HOXA13 PLD1 NLRP5 SHISA7 LAMA2 ALB PLEKHM3 PRDM12 FAM111B GPATCH2 TWIST2 ALOX5 RCAN3 TRIM54 MPRIP CHGB PCDH1 SYNRG CNGB3 PHLDB2 WFDC2 HS3ST1 PPP4R4 CNGB1 CLEC4G ZC3H7B UBE2E1 CADPS SLC1A6 PCDHGB7 EGFL6 CYP1A1 ALCAM EPS8L1 SPATA31A3 EEF2KMT SUN3 ZC3H12B OCM2 TIE1 RETREG1 DACH2 S1PR1 FXYD4 SNPH POLN KIAA0040 GRIN1 SLC12A5 ETV7 PPP1R3D LOC101927345 C1QTNF12 SRD5A2 MORN5 GRIP1 TMEM144 SLIT1 MR1 FRAS1 AOC3 PTGS1 GFI1 IL15 CPT1A IQSEC3 ZFP57 NPTX2 ASCL2 H1-0 RASL12 SV2B TST ATP1A2 HSPB8 TENM1 SRMS CELA3A ENTHD1 WDFY3 TP53TG3D MOK OBSL1 AANAT KRABD5 SPIN3 ADAMTS18 NACC2 DOK5 CXXC4 IQCN
